Source: Rummagene, which extracts columns of genes from supplementary tables. Genes are given as human symbols even where the study used another organism, and not in the table's order.

Genes (7): AKT1, ARHGAP11A, HIF1A, LDHA, MMP2, MMP9, VEGFA
Column: tcr-14-02-778.nxml-Table_2-Antibody_name

Paper: PMC11912037
